Paper: PMC12583258
Gene lists read by software from the paper's tables and supplementary files (Rummagene). Names were converted to human gene symbols, whatever the organism studied; row order is not kept.

Column: 12672_2025_3879_MOESM1_ESM.xlsx-Supplementary_File_1_Cuproptos-Symbol_or_reported_abbr; 12672_2025_3879_MOESM1_ESM.xlsx-Supplementary_File_1_Cuproptos-HGNC_ID; 12672_2025_3879_MOESM1_ESM.xlsx-Supplementary_File_1_Cuproptos-ENSG_stable
Genes (33): FDX1 POLE METTL16 HMGB1 LIPT1 ETFDH HSPA1B PRKAA2 PDHA1 RTEL1 PDHB ADM SIRT2 ISCA2 GLRX5 CDKN2A ATP7A CISD1 POLD1 ATP7B DLD MTF1 ELP3 CD274 HSPA1A SLC31A1 DNA2 CDK5RAP1 NTHL1 GLS LIAS DLAT PPAT

Column: 12672_2025_3879_MOESM2_ESM.csv--Unnamed_0; 12672_2025_3879_MOESM2_ESM.csv--probeID; 12672_2025_3879_MOESM2_ESM.csv--Gene
Genes (70): GAS2 TRIM4 TSPAN8 DNAH11 PPDPF IFI27L2 NDFIP1 MBOAT7 SMIM20 ZNF155 MXRA7 COLGALT2 CWF19L1 ZNF682 COL5A3 TAB2 MICAL2 CHURC1 ZNF506 PCGF3 XRRA1 SIRT2 MEA1 PYROXD1 IFIT5 BLOC1S2 STOX2 MIP STARD10 ANKK1 NOD2 LAPTM4B VPS28 BICD1 MROH2B MAN2B2 GPR135 TSPAN33 GOLGA8M CTBS GRM8 HEATR6 PRMT7 SVBP ANXA13 FAM131A PLLP ATP13A2 PDCD5 SHISAL1 RAB29 PROZ NFKBIB TMTC2 SHROOM3 EYA2 H4C8 ZNF736 ERO1B CPLANE2 PEX14 U2AF1L4 HMBS SLFN5 FAM228A SFXN4 ZFP30 CHRNA4 SEL1L3 MPP7

Column: 12672_2025_3879_MOESM3_ESM.pdf-0-MTCH1
Genes (10): SLC25A3 NUDT5 ILF2 UFC1 RAB13 HSPD1 SSBP1 ATP5F1C PRDX4 PSMB4

Column: 12672_2025_3879_MOESM3_ESM.pdf-1-Gene
Genes (7): GRN AKR1B10 TMEM14C CCT8 HSPA5 MMP7 HSP90AB1
